Paper: PMC6664257
Source: Rummagene, which extracts columns of genes from supplementary tables. Genes are given as human symbols even where the study used another organism, and not in the table's order.

Column: cmar-11-7047.nxml--Gene_Name
Caption: DEPs (changes >1.2-fold, <0.8, and P<0.05) among the three different groups are shown in **Table 3**  Significant differentially expressed proteins identified by iTRAQ coupled with 2DLC‑MS/MST-ALL:B-ALLACTN1LDHAFN1LRG1LDHBC3PVRL1CD44VCAM1SERPINA3HLA-BITIH3CPS100A8APOC2APOA2APOC3CSF1RCFBAGTPLGCOLEC11SERPIND1SERPINA7PRDX2HBBLTFRARRES2NAGLUCLUFGASOD3GCITIH2SERPINA4ATRNF2HRGCLEC3BBCHEAFMHGFACHABP2LYZALPLADIPOQTNXBFLNAGPLD1LYVE1FUCA1FGGPGLYRP2DHX9KITUBE2V2CDH1CALM1FGBTAGLN2F12SEPP1TTRSHBGPOSTNTREML1LUMAPOA4COMPMTPNTPM4TMSB4XGP1BASPARCGP5LGALS1THBS1PI16PPBPCOL1A1PF4APOHAZGP1APOELCP1SERPING1VWFMPOPPIACDH5PON1PFN1SELLSAA1APCSAPOC1FBLN1PLTPYWHAZVIMUBR1CA1MBL2SOD1ACTA1TALDO1SAA4ALDOBHEG1HBA1COTL1STMN1ICAM2HNRNPKARHGDIBPEBP1ABI3BPMTG2PSMA1SH3BGRLC4BALBSERPINA6GPX3TLN1APOFC1QC
Genes (127): ABI3BP, ACTA1, ACTN1, ADIPOQ, AFM, AGT, ALB, ALDOB, ALPL, APCS, APOA2, APOA4, APOC1, APOC2, APOC3, APOE, APOF, APOH, ARHGDIB, ATRN, AZGP1, BCHE, C1QC, C3, C4B, CA1, CALM1, CD44, CDH1, CDH5, CFB, CLEC3B, CLU, COL1A1, COLEC11, COMP, COTL1, CP, CSF1R, DHX9, F12, F2, FBLN1, FGA, FGB, FGG, FLNA, FN1, FUCA1, GC, GP1BA, GP5, GPLD1, GPX3, HABP2, HBA1, HBB, HEG1, HGFAC, HLA-B, HNRNPK, HRG, ICAM2, ITIH2, ITIH3, KIT, LCP1, LDHA, LDHB, LGALS1, LRG1, LTF, LUM, LYVE1, LYZ, MBL2, MPO, MTG2, MTPN, NAGLU, NECTIN1, PEBP1, PF4, PFN1, PGLYRP2, PI16, PLG, PLTP, PON1, POSTN, PPBP, PPIA, PRDX2, PSMA1, RARRES2, S100A8, SAA1, SAA4, SELENOP, SELL, SERPINA3, SERPINA4, SERPINA6, SERPINA7, SERPIND1, SERPING1, SH3BGRL, SHBG, SOD1, SOD3, SPARC, STMN1, TAGLN2, TALDO1, THBS1, TLN1, TMSB4X, TNXB, TPM4, TREML1, TTR, UBE2V2, UBR1, VCAM1, VIM, VWF, YWHAZ
